Source: Rummagene, which extracts columns of genes from supplementary tables. Genes are given as human symbols even where the study used another organism, and not in the table's order.

Genes (116): TNFRSF10D, AARS1, FKTN, PALS1, ZMIZ2, PRP4K, TAF1L, TPP1, RPL3L, DCLK3, LIG1, FBN3, MET, CAD, ACACB, DSE, MBD5, STXBP5, FAT2, FGL1, AKAP11, CEBPZ, UGGT2, LDLRAD4, TSR1, RFX6, HTRA2, RAD51D, XAF1, HSPG2, SEC24C, HPSE2, BLTP1, ASPH, RMC1, ROPN1L, TULP1, ARHGAP6, ZFAND4, AMBP, CSPG4, DNAH2, RBPMS2, SULT1C2, CIP2A, TSC2, FBXO43, COG1, TCERG1, TPD52, VWA8, EPG5, LRRC30, ZSWIM5, TOE1, NPC1, BMAL2, NKD1, AJUBA, GNGT1, TMED1, ALG12, AGRN, GRK4, CACHD1, FZD4, SLC10A2, PDZRN3, DCLK2, SPATA2, ITGB4, DHODH, CSAD, LGI2, GPT, MICAL2, MRPS9, QTGAL, TUB, RIOX2, EIF4ENIF1, VRK2, ZNF653, FHL1, ENPP7, SEZ6L2, RPS6, KATNB1, SCARB1, GALNT7, MCL1, OR4C3, FRK, RRP7A, WSCD1, CALCA, CLRN1, GDF9, EPRS1, GDAP2, POLE, PKP1, SRPX, DNAI4, PLK3, SLIT3, DEPDC5, RANGRF, SYPL2, MOGS, ADARB1, ACOT2, IGFBP5, NT5DC2, CD101, AGAP1
Column: pgen.1007246.s002.xlsx-Sheet1-Gene_Name
Caption: carried by superior coloboma patients, exome sequencing was performed on the initial five probands (**S2 Table**)  Genetic variants in superior coloboma patients.Exome sequencing of superior coloboma patients identified rare variants (<1% frequency in general population) that were subsequently prioritized on the basis of high Mutation Taster score (>0.95) and prior association with ocular gene expression or function.(XLSX)  Click here for additional data file

Genes (131): TRIM45, TSPAN31, STK16, SOD2, MEAK7, AGAP3, CRYBG2, LAMA5, CMTM6, USP25, ANKRD30A, RANBP10, RNF31, XDH, DLK1, COL10A1, CLCNKA, SLC26A1, MMP9, PIK3R5, LRP2, SSH2, ITGB6, CIP2A, ACTL6A, PDCD2, SGK2, C1QTNF1, DIP2B, BMPR1A, FMNL1, RPL8, BLVRB, EPB41, NEUROD1, DPY19L4, PITHD1, CEMIP, PTPN14, CAV2, FURIN, EIF1AD, EXOC3L1, ISOC2, GPAA1, SIPA1L1, ULK2, TLR10, CFAP206, PCDH15, ZNF560, IFT57, NMBR, COL19A1, OR4C3, CFAP52, TRH, PDE1C, SCTR, CTSC, SH3RF1, TWF1, LTV1, KRR1, ACVRL1, SS18, ARPP21, PCK1, CD36, EAF1, TRPM5, INCA1, KDM4B, JAGN1, DHX38, ZSWIM5, PLCG2, CYP1B1, CRHR2, POLH, MAT1A, DSCAM, VASH2, OR51I2, PIGU, PLCH1, UBE2D4, OXA1L, N4BP3, MMP2, VPS35L, SCUBE2, ETV4, DNMT3L, ACTN1, FIBIN, PCDH18, GRIA1, RAB25, TMEM106C, LAMC2, MCM5, LAMA4, ASPM, DHRS9, LAS1L, BICC1, GRHPR, LAMB4, CHST13, NCOR1, KIF18A, CBFA2T2, NFS1, SMYD2, CLSTN1, WASHC5, DOCK5, TMEM181, MIOS, SYNE1, MKS1, SLIT2, CHFR, NUP58, FMN2, IGHMBP2, ECE2, CCDC124, CYP1A1, KCND1
Column: pgen.1007246.s002.xlsx-Sheet1-Gene_Name_1

Genes (99): SMG6, FGA, POLR3E, IL31RA, WDR35, P2RY4, CPEB1, CLDND1, COL8A2, ELMO1, TSHZ3, TST, VPS13D, KHDC4, FNDC3A, GRHL3, LYST, UNC79, GFM2, BCLAF1, BLOC1S3, TRMT11, SV2B, NRG2, ABCB6, TAAR1, EPG5, AK2, BRAT1, MYH11, GIPC3, TTC14, CSMD2, SAFB2, PAM, POLE, HYI, EXOC3L1, NUDC, KRT8, RC3H1, SMARCA1, HCN3, POU4F2, ATG2A, WSCD1, GAMT, TAF1L, ANP32E, RPS3, GPX4, POLG, MBOAT1, STRN, PRPF19, THUMPD1, CFHR2, FKTN, CIT, UGGT2, ULK2, NID2, MAN1B1, STEAP4, PLEKHG2, IGFBP7, GOT1, FPGS, SMYD2, HIVEP2, NUP58, ILK, ZCCHC4, CDNF, SLC16A3, EMC4, MTHFD1, AFAP1, ITGAV, EDEM2, MXRA8, TBX2, USP8, PEX39, LAMB2, CDK7, ABCC10, ITSN2, EPHX1, RTTN, CLSTN3, SOX8, SNX30, KLHDC4, ADAMTS10, SHROOM3, MFSD12, CTSH, DNAH2
Column: pgen.1007246.s002.xlsx-Sheet1-Gene_Name_2

Genes (87): SERPIND1, MON2, CDKN1B, CRACR2B, ARPP21, GPR17, GRIK4, TAGLN, NARS2, EME1, THAP6, CLCNKB, AGL, LRBA, MICAL1, LRRK1, RAB40B, RFWD3, TRIM69, SLC35E3, FMN2, ADCY6, PUS7, CC2D1B, HPS1, NALCN, SDK1, ALG6, PSMD1, MPP3, MAPRE1, RIOX2, HEATR5B, ZSWIM1, DIP2B, FERMT1, PTPRH, NUDT16, PTPN22, GFM2, SFXN4, MYH10, CHRNA10, SPAG5, ADRA1A, ZSWIM5, PTPN21, CDH3, ATF5, CPS1, LUC7L2, ADAT1, NEDD9, CDH4, EPX, CSMD2, GCAT, TRIM36, MANBA, TBC1D5, CPVL, AADAC, CLN5, SBF1, MYH1, GPI, TBX21, TRIM45, ACACB, RICTOR, LMCD1, PRKN, DNAH9, ABCA4, ARHGAP21, ADAMTS15, PMPCA, PRKCE, ZC3H10, HOXC11, IQGAP2, KAZALD1, INPP4B, SCRIB, DDR2, IGFBP5, VAX2
Column: pgen.1007246.s002.xlsx-Sheet1-Gene_Name_3

Genes (127): NDUFA2, ACTN1, AMACR, HCRTR1, HSP90B1, LRRC47, RRP7A, RRAS, OCA2, SNW1, LAMA5, CROT, ACTRT1, TMEM214, GATA2, ABCB4, NUDT16, ENPP1, MYOT, CHAT, ZBTB11, GGA3, GPAA1, PLB1, PLEC, AREL1, CAT, BCL9, SIGIRR, WNT9B, GJB2, SDHD, C2CD5, DBH, LAMB1, CTSH, COL11A1, ZC3H13, WASHC4, TRAK1, CASP8, VIT, KAZALD1, NDUFS1, SORBS1, PLSCR2, FRK, FGL1, ZNF543, SUMF2, NVL, RBBP8, ATP7B, WWP1, GPN2, TIMM17B, ADCY3, UNC79, ALDH5A1, SHPRH, OR4C3, XPO6, IRF3, TMEM186, TMEFF2, CRIM1, FBN1, MOB3C, AGFG1, PALS1, TIMM44, SLC25A40, OTOF, CUL7, CRYGD, ADCY5, KCND3, HAO1, UBQLN4, FDXR, NPR1, SLFNL1, CPA5, CHRND, TUBB3, CIAO3, XPO4, PUM3, ABCC12, PLD2, EPX, RAF1, UBE3D, FAT4, LRRCC1, IRX4, NCOR1, STARD5, CNIH3, CLIC5, COMMD1, ANO3, BMP5, RAB13, ROBO2, AIFM3, CRELD2, PDCD11, CELSR2, SLC12A9, MNMIP1, FRS3, P2RY4, PEX11G, NXNL1, TEX47, EEPD1, IGFBP5, LGALS4, NOX5, TBC1D32, PBRM1, RBM24, RASGRP2, DISP1, RNF133, EDEM1
Column: pgen.1007246.s002.xlsx-Sheet1-Gene_Name_4

Paper: PMC5862500
